Paper: PMC3871517
Source: Rummagene, which extracts columns of genes from supplementary tables. Genes are given as human symbols even where the study used another organism, and not in the table's order.

Column: v1.xml-Table_2-Genes
Genes (29): PCDHGA3, PCDHB11, SMARCA1, NOTCH1, NOTCH3, YAP1, BCL10, PCDH9, WNT2, MTSS1, PCDH10, KLF4, FGFR2, MUC2, ZNF407, PROM1, CDKN2C, PCDHGC3, GPR37, ST14, JUN, MME, WNT1, CSTA, JAK1, WNT7B, EGFR, BEX3, CXCL10
